Paper: PMC11134433
Source: Rummagene, which extracts columns of genes from supplementary tables. Genes are given as human symbols even where the study used another organism, and not in the table's order.

Column: jcav15p3427s2.xlsx-Supplymentary_TableS2-Table_S4_Differentially_expressed_genes_in_epithelial_cell_subgroups
Genes (721): ABCE1, ABRACL, ACAP2, ACTA2, ADAMTS1, ADGRE5, ADNP, AFDN, AFF4, AGRN, AHNAK, AKAP12, AKAP13, AKAP8L, AKAP9, AKNA, AMOTL2, ANKLE2, ANKRD11, ANKRD12, ANKRD26, ANKRD44, ANP32B, ANP32E, ANXA6, AOPEP, APBB1IP, APOBEC3C, APP, AREG, ARF6, ARGLU1, ARHGAP15, ARHGAP29, ARHGAP9, ARHGDIA, ARHGEF1, ARHGEF2, ARID1B, ARID5A, ARL4C, ARL6IP5, ARPC2, ASF1B, ASH1L, ASPM, ASXL1, ATF3, ATF5, ATF6B, ATP13A3, ATP1B1, ATRX, ATXN2, ATXN7L3B, AURKA, AURKB, AUTS2, BATF, BAZ1A, BAZ2B, BBX, BCAM, BCL11B, BDP1, BEX1, BHLHE41, BICD1, BIN2, BIRC3, BNIP3, BOD1L1, BPTF, BRAF, BRD2, BRD4, BRI3, BUB3, C3, C6orf132, C8orf33, CALD1, CALM1, CALU, CAND1, CARD16, CAV1, CAV2, CBX5, CCDC107, CCDC14, CCDC3, CCDC34, CCDC80, CCL4L2, CCN1, CCN2, CCNA2, CCNB1, CCND2, CCNE1, CCNL1, CCNL2, CCR7, CCSER2, CD247, CD46, CD47, CD48, CD6, CD81, CD8B, CD9, CDC20, CDC42SE2, CDCA3, CDCA4, CDCA8, CDKN1C, CDKN3, CEBPB, CEBPD, CELF2, CEMIP2, CENPA, CENPF, CENPM, CENPN, CENPU, CEP55, CHD2, CHD6, CHD8, CHD9, CHI3L1, CIB1, CIRBP, CKAP2, CKLF, CLDN3, CLDN6, CLU, CMTM7, CNN2, CNOT4, CNOT6L, COL18A1, COL1A1, COL1A2, COL3A1, COL9A2, COMMD2, COPA, COPB2, COXFA4L2, CP, CPLANE1, CREBZF, CRIM1, CRIP1, CRK, CRTAM, CRYBG1, CSAD, CST7, CTLA4, CTSC, CXCL1, CXCL2, CXCL3, CXCR3, CYBA, DDIT3, DDIT4, DDR1, DDX17, DDX24, DDX39A, DDX39B, DEK, DEPDC1, DGKG, DHX36, DIPK2A, DLG1, DLGAP5, DMTF1, DNAJC10, DOCK8, DOK2, DTYMK, DUSP1, DYNC1H1, DYNC2I1, DYNLL1, DYRK2, ECRG4, ECT2, EDN1, EEF1B2, EFHC1, EGR1, EI24, EIF1, EIF4B, EIF4G1, EIF4G3, ELF1, ELF3, EMB, EML4, EMP2, EMP3, EPC1, EPN2, ESCO1, ETS1, EVI2A, EVI2B, EXOC4, EZR, FAM107B, FAM133B, FAM162A, FAM177A1, FAM3C, FARP1, FBXO21, FGFR1, FILIP1, FMNL1, FNBP1, FOLR1, FST, FUS, FXYD5, FYN, GADD45A, GADD45G, GATA3, GATAD1, GBP2, GCC2, GIMAP4, GIMAP7, GLIPR1, GLRX, GLS, GNAS, GNG2, GOLGA4, GOLGA8A, GOLGB1, GON4L, GPATCH2L, GPC1, GPM6B, GPR171, GPR183, GPR65, GPSM2, GPSM3, GRAMD1A, GSN, GTF2I, H1-10, H1-2, H1-3, H1-4, H1-5, H2AC6, H2AX, HCLS1, HDAC7, HEG1, HERPUD1, HES1, HIPK3, HJURP, HLA-F, HLTF, HMGA2, HMGB3, HMGN1, HNRNPA2B1, HOOK2, HOPX, HP1BP3, HSP90B1, HSPA1A, HSPA1B, HSPA5, HSPA6, HSPH1, ICAM3, ICOS, ID2, IDS, IER2, IER3, IFI16, IFI27, IFITM2, IGF2BP2, IGFBP3, IGFBP5, IKZF1, IKZF3, IL10RA, IL1R1, IL2RG, ILF2, INTS6, IRS2, ISG20, ITGA4, ITGB8, ITK, ITM2A, ITPR2, JAK1, JCAD, JUN, JUNB, JUND, KAT6B, KAZN, KDM2A, KDM3A, KHDC4, KIF1A, KIF1B, KIF20B, KIF23, KIF2C, KIFC1, KLF2, KLF6, KLHL24, KLK6, KLRB1, KLRD1, KMT2A, KMT2B, KMT2C, KMT2E, KNSTRN, KPNA4, KRT17, KRT18, KRT19, KRT7, KTN1, LAG3, LAMA5, LAPTM4B, LAT, LBR, LCK, LCN2, LCP1, LDLRAD4, LGR4, LMAN1, LMNB1, LONRF2, LPP, LPXN, LRCH3, LRIG3, LRP6, LRRFIP1, LSG1, LSM5, LSP1, LUC7L3, LUM, LY6E, LYPD2, LYST, MACC1, MACF1, MAD2L1, MAFB, MBD2, MBD4, MBNL2, MBTPS1, MCM7, MDK, METTL17, MIA3, MKI67, MLXIPL, MMP7, MPHOSPH8, MSLN, MSN, MT-CO1, MT-CO2, MT-CO3, MT-CYB, MT-ND1, MT-ND2, MT-ND4, MT-ND5, MTCH1, MTDH, MTPN, MXI1, MXRA7, MXRA8, MYADM, MYBL2, MYL12A, MYLK, MYO1C, MZT1, N4BP2L2, NASP, NCAPG, NCOA3, NDC80, NDRG1, NECTIN3, NEK2, NFIB, NFKBIA, NKTR, NMU, NNMT, NOM1, NPR3, NR3C1, NR4A2, NRIP1, NUCKS1, NUF2, NUFIP2, NUP107, NUSAP1, OASL, OGA, P4HA1, PABPC1L, PABPN1, PAG1, PAWR, PAX8, PAXBP1, PCBP2, PDE4B, PDIA5, PDK1, PDZK1IP1, PHF3, PHGDH, PHLDA1, PIAS2, PIGT, PIK3IP1, PIK3R1, PIM1, PIP5K1A, PJA2, PKN2, PLAAT4, PLK1, PLOD2, PLP2, PLTP, PMAIP1, PNISR, PNN, PODXL, POLR2B, PPFIBP1, PPP1R18, PPP1R9A, PPP2R5C, PRDM1, PRF1, PRKCH, PRP4K, PRRC2A, PRRC2B, PSIP1, PSMB8, PSRC1, PSTPIP1, PTGDS, PTGER4, PTGES3, PTGS1, PTMS, PTPN22, PTX3, PXMP2, RAB20, RAB21, RAB27A, RAC2, RAD21, RAD51AP1, RAD9A, RAPGEF3, RARRES1, RASAL3, RBM25, RBM3, RBM33, RBM39, RBM42, RBMS1, RBPJ, REL, RERE, RESF1, REST, RGS2, RHEB, RHOH, RIF1, RILPL2, RIOK3, RND3, RNF125, RNF19A, RNF213, RNF26, RNMT, RNPC3, RORA, RPL10, RPL23A, RPL28, RPL35A, RPL39L, RPN1, RRBP1, RRM2, RSBN1L, RSRC2, RSRP1, RUNX3, RYK, S1PR4, SACK1D, SAMD3, SAMSN1, SARAF, SBDS, SCAF11, SELENOK, SELL, SELPLG, SENP5, SERINC3, SF3B1, SGO1, SGO2, SH2D1A, SH2D2A, SH3BP4, SH3KBP1, SHPRH, SIN3B, SIRPG, SIT1, SKA2, SKAP1, SLC25A29, SLC25A36, SLC26A7, SLC2A1, SLC2A3, SLC35B2, SLC35E3, SLC38A1, SLC38A2, SLC3A2, SLC5A3, SLPI, SMAP2, SMARCC2, SMC2, SMC4, SMS, SNRNP200, SNRPF, SOCS1, SON, SOX4, SP110, SP140, SPC25, SPEN, SPG7, SPINT2, SPN, SPTAN1, SPTBN1, SREK1, SRGAP1, SRGAP3, SRRM1, SRRM2, SRSF10, SRSF2, SRSF5, SRSF6, SRSF7, STAT3, STAT4, STK17A, STK17B, STK4, SYNE2, SYNGAP1, SYTL3, TACC3, TACSTD2, TAF1D, TAGAP, TAGLN, TAP1, TASOR2, TBC1D10C, TBL1XR1, TCF25, TENT5C, THSD4, TIA1, TIGIT, TIMP3, TM4SF1, TMEM106C, TMPO, TNFAIP8, TNFRSF18, TNFRSF1B, TNFRSF4, TNFRSF9, TOX4, TPPP3, TPX2, TRA2A, TRA2B, TRAF3IP3, TRAT1, TRIB1, TRIM44, TROAP, TSHZ2, TSPAN1, TSPYL2, TTC14, TTC3, TUBA4A, TUT4, TXNIP, TXNRD1, U2SURP, UBE2G2, UBE2H, UBE2S, UBE2T, UBN2, UBXN7, UPF2, UQCRH, URI1, USF2, USP1, USP15, USP34, VAMP2, VEGFA, WAC, WAS, WIPF1, WLS, WSB1, WTIP, WWTR1, XCL2, XPO1, XPOT, XRN1, YEATS2, YIPF3, YME1L1, YPEL5, YWHAQ, ZAP70, ZBTB20, ZBTB38, ZEB2, ZFC3H1, ZFP36L1, ZFP36L2, ZIC4, ZKSCAN1, ZMYM2, ZMYND8, ZNF148, ZNF224, ZNF226, ZNF292, ZNF302, ZNF331, ZNF37A, ZNF428, ZNF518A, ZNF567, ZNF592, ZNF638, ZNF680, ZNF83, ZRANB2, ZWINT

Column: jcav15p3427s2.xlsx-Supplymentary_TableS2-Unnamed_7
Genes (820): ABCE1, ABRACL, ACAP2, ACTA2, ACTB, ADAMTS1, ADGRE5, ADM, ADNP, AFDN, AFF4, AGRN, AHNAK, AKAP12, AKAP13, AKAP8L, AKAP9, AKNA, AMOTL2, ANKLE2, ANKRD11, ANKRD12, ANKRD26, ANKRD44, ANP32B, ANP32E, ANXA6, AOPEP, APBB1IP, APOBEC3C, APP, AREG, ARF6, ARGLU1, ARHGAP15, ARHGAP29, ARHGAP9, ARHGDIA, ARHGEF1, ARHGEF2, ARID1B, ARID5A, ARL4C, ARL6IP1, ARL6IP5, ARPC2, ASF1B, ASH1L, ASPM, ASRGL1, ASXL1, ATF3, ATF5, ATF6B, ATOX1, ATP13A3, ATP1B1, ATP5F1E, ATP5ME, ATP5MK, ATRX, ATXN2, ATXN7L3B, AURKA, AURKB, AUTS2, BATF, BAZ1A, BAZ2B, BBX, BCAM, BCL11B, BDP1, BEX1, BHLHE41, BICD1, BIN2, BIRC3, BIRC5, BNIP3, BOD1L1, BPTF, BRAF, BRD2, BRD4, BRI3, BUB3, C19orf33, C3, C6orf132, C8orf33, CALD1, CALM1, CALM2, CALM3, CALU, CAND1, CARD16, CAV1, CAV2, CBX5, CCDC107, CCDC14, CCDC3, CCDC34, CCDC80, CCL4L2, CCN1, CCN2, CCNA2, CCNB1, CCNB2, CCND2, CCNE1, CCNL1, CCNL2, CCR7, CCSER2, CD247, CD46, CD47, CD48, CD6, CD81, CD8B, CD9, CDC20, CDC42SE2, CDCA3, CDCA4, CDCA8, CDK1, CDKN1C, CDKN3, CDV3, CEBPB, CEBPD, CELF2, CEMIP2, CENPA, CENPF, CENPM, CENPN, CENPU, CENPW, CEP55, CHD2, CHD6, CHD8, CHD9, CHI3L1, CIB1, CIRBP, CKAP2, CKLF, CKS1B, CKS2, CLDN3, CLDN6, CLU, CMTM7, CNN2, CNOT4, CNOT6L, COL18A1, COL1A1, COL1A2, COL3A1, COL4A1, COL9A2, COMMD2, COPA, COPB2, COTL1, COX5B, COX6B1, COX6C, COX7B, COX7C, COXFA4L2, CP, CPLANE1, CREBZF, CRIM1, CRIP1, CRK, CRTAM, CRYBG1, CSAD, CST7, CTLA4, CTSC, CXCL1, CXCL2, CXCL3, CXCR3, CYBA, DDIT3, DDIT4, DDR1, DDX17, DDX24, DDX39A, DDX39B, DEK, DEPDC1, DGKG, DHX36, DIPK2A, DLG1, DLGAP5, DMTF1, DNAJB1, DNAJC10, DOCK8, DOK2, DTYMK, DUSP1, DUT, DYNC1H1, DYNC2I1, DYNLL1, DYRK2, ECRG4, ECT2, EDN1, EEF1B2, EFHC1, EGR1, EI24, EIF1, EIF4B, EIF4G1, EIF4G3, ELF1, ELF3, EMB, EML4, EMP2, EMP3, EPC1, EPN2, ERH, ESCO1, ETS1, EVI2A, EVI2B, EXOC4, EZR, FAM107B, FAM133B, FAM162A, FAM177A1, FAM3C, FARP1, FBXO21, FGFR1, FILIP1, FMNL1, FN1, FNBP1, FOLR1, FST, FUS, FXYD5, FYN, GADD45A, GADD45G, GATA3, GATAD1, GBP2, GCC2, GIMAP4, GIMAP7, GLIPR1, GLRX, GLS, GNAS, GNG2, GOLGA4, GOLGA8A, GOLGB1, GON4L, GPATCH2L, GPC1, GPM6B, GPR171, GPR183, GPR65, GPSM2, GPSM3, GRAMD1A, GSN, GTF2I, H1-10, H1-2, H1-3, H1-4, H1-5, H2AC6, H2AX, H2AZ1, H2AZ2, H3-3B, H4C3, HCLS1, HDAC7, HEG1, HERPUD1, HES1, HIPK3, HJURP, HLA-DPA1, HLA-DPB1, HLA-F, HLTF, HMGA2, HMGB1, HMGB2, HMGB3, HMGN1, HMGN2, HNRNPA2B1, HOOK2, HOPX, HP1BP3, HSP90B1, HSPA1A, HSPA1B, HSPA5, HSPA6, HSPH1, ICAM3, ICOS, ID2, IDS, IER2, IER3, IFI16, IFI27, IFITM2, IGF2BP2, IGFBP2, IGFBP3, IGFBP5, IKZF1, IKZF3, IL10RA, IL1R1, IL2RG, ILF2, INTS6, IRF1, IRS2, ISG20, ITGA4, ITGB8, ITK, ITM2A, ITPR2, JAK1, JCAD, JPT1, JUN, JUNB, JUND, KAT6B, KAZN, KDM2A, KDM3A, KHDC4, KIF1A, KIF1B, KIF20B, KIF23, KIF2C, KIFC1, KLF2, KLF6, KLHL24, KLK6, KLRB1, KLRD1, KMT2A, KMT2B, KMT2C, KMT2E, KNSTRN, KPNA2, KPNA4, KRT17, KRT18, KRT19, KRT7, KTN1, LAG3, LAMA5, LAPTM4B, LAPTM5, LAT, LBR, LCK, LCN2, LCP1, LDLRAD4, LGALS1, LGR4, LMAN1, LMNB1, LONRF2, LPP, LPXN, LRCH3, LRIG3, LRP6, LRRFIP1, LSG1, LSM4, LSM5, LSP1, LUC7L3, LUM, LY6E, LYPD2, LYST, MACC1, MACF1, MAD2L1, MAFB, MBD2, MBD4, MBNL2, MBTPS1, MCM7, MDK, METTL17, MIA3, MKI67, MLXIPL, MMP7, MPHOSPH8, MSLN, MSN, MT-CO1, MT-CO2, MT-CO3, MT-CYB, MT-ND1, MT-ND2, MT-ND3, MT-ND4, MT-ND5, MT2A, MTCH1, MTDH, MTPN, MUC4, MXI1, MXRA7, MXRA8, MYADM, MYBL2, MYL12A, MYLK, MYO1C, MZT1, N4BP2L2, NASP, NCAPG, NCOA3, NDC80, NDRG1, NDUFA13, NECTIN3, NEK2, NFIA, NFIB, NFKBIA, NKTR, NMU, NNMT, NOM1, NPR3, NR3C1, NR4A2, NRIP1, NUCKS1, NUF2, NUFIP2, NUP107, NUSAP1, OASL, OGA, P4HA1, PABPC1L, PABPN1, PAG1, PAWR, PAX8, PAXBP1, PCBP2, PCLAF, PCNA, PDE4B, PDIA5, PDK1, PDZK1IP1, PFN1, PGM2L1, PHF3, PHGDH, PHLDA1, PIAS2, PIF1, PIGT, PIK3IP1, PIK3R1, PIM1, PIP5K1A, PJA2, PKN2, PLAAT4, PLCG2, PLK1, PLOD2, PLP2, PLTP, PMAIP1, PNISR, PNN, PODXL, POLR2B, PPFIBP1, PPP1R18, PPP1R9A, PPP2R5C, PRDM1, PRF1, PRKCH, PRP4K, PRRC2A, PRRC2B, PSIP1, PSMB8, PSMB9, PSME1, PSRC1, PSTPIP1, PTGDS, PTGER4, PTGES3, PTGS1, PTMS, PTPN22, PTPRF, PTTG1, PTX3, PXMP2, RAB20, RAB21, RAB27A, RAC2, RAD21, RAD51AP1, RAD9A, RAN, RANBP1, RAPGEF3, RARRES1, RASAL3, RBM25, RBM3, RBM33, RBM39, RBM42, RBMS1, RBPJ, REL, RERE, RESF1, REST, RGCC, RGS2, RHEB, RHOH, RIF1, RILPL2, RIOK3, RND3, RNF125, RNF19A, RNF213, RNF26, RNMT, RNPC3, RORA, RPL10, RPL23A, RPL28, RPL31, RPL35A, RPL36AL, RPL38, RPL39L, RPN1, RPS17, RPS26, RPS27, RPS27L, RPS29, RRBP1, RRM2, RSBN1L, RSRC2, RSRP1, RUNX3, RYK, S100A1, S100A4, S100A6, S1PR4, SACK1D, SAMD3, SAMSN1, SARAF, SBDS, SCAF11, SELENOK, SELL, SELPLG, SENP5, SERINC3, SERPINA5, SF3B1, SGO1, SGO2, SH2D1A, SH2D2A, SH3BGRL3, SH3BP4, SH3KBP1, SHPRH, SIN3B, SIRPG, SIT1, SKA2, SKAP1, SLC25A29, SLC25A36, SLC26A7, SLC2A1, SLC2A3, SLC35B2, SLC35E3, SLC38A1, SLC38A2, SLC3A2, SLC5A3, SLPI, SMAP2, SMARCA5, SMARCC2, SMC2, SMC4, SMS, SNRNP200, SNRPB, SNRPD1, SNRPF, SNRPG, SOCS1, SON, SOX4, SP110, SP140, SPC25, SPEN, SPG7, SPINT2, SPN, SPTAN1, SPTBN1, SREK1, SRGAP1, SRGAP3, SRRM1, SRRM2, SRSF10, SRSF2, SRSF5, SRSF6, SRSF7, STAT3, STAT4, STK17A, STK17B, STK4, STMN1, SYNE2, SYNGAP1, SYTL3, TACC3, TACSTD2, TAF1D, TAGAP, TAGLN, TAP1, TASOR2, TBC1D10C, TBL1XR1, TCF25, TENT5C, THBS1, THSD4, TIA1, TIGIT, TIMP3, TK1, TM4SF1, TMEM106C, TMPO, TNFAIP2, TNFAIP8, TNFRSF18, TNFRSF1B, TNFRSF4, TNFRSF9, TOP2A, TOX4, TPM4, TPPP3, TPT1, TPX2, TRA2A, TRA2B, TRAF3IP3, TRAT1, TRIB1, TRIM44, TROAP, TSC22D3, TSHZ2, TSPAN1, TSPYL2, TTC14, TTC3, TUBA1B, TUBA1C, TUBA4A, TUBB, TUBB4B, TUT4, TXNIP, TXNRD1, TYMS, U2SURP, UBE2C, UBE2G2, UBE2H, UBE2S, UBE2T, UBN2, UBXN7, UPF2, UQCRB, UQCRH, URI1, USF2, USP1, USP15, USP34, VAMP2, VDAC3, VEGFA, WAC, WAS, WEE1, WIPF1, WLS, WSB1, WTIP, WWTR1, XCL2, XPO1, XPOT, XRN1, YBX1, YEATS2, YIPF3, YME1L1, YPEL5, YWHAQ, ZAP70, ZBTB20, ZBTB38, ZEB2, ZFC3H1, ZFP36, ZFP36L1, ZFP36L2, ZIC4, ZKSCAN1, ZMYM2, ZMYND8, ZNF148, ZNF224, ZNF226, ZNF292, ZNF302, ZNF331, ZNF37A, ZNF428, ZNF518A, ZNF567, ZNF592, ZNF638, ZNF680, ZNF83, ZRANB2, ZWINT
